Paper: PMC12311680
Source: Rummagene, which extracts columns of genes from supplementary tables. Genes are given as human symbols even where the study used another organism, and not in the table's order.

Column: ao4c11002.nxml-2-samples
Genes (6): BAG6 C6orf47 CLIC1 GPANK1 MSH5 PRB3
